Gene lists read by software from the paper's tables and supplementary files (Rummagene). Names were converted to human gene symbols, whatever the organism studied; row order is not kept.

Genes (2245): EFHC1, KLF6, BCCIP, SLC3A2, LURAP1L, TXN, COX8A, CALCOCO1, HNRNPF, MDM4, PALMD, PPOX, ATP5F1C, RAN, DNAJA4, HLA-F, SESTD1, CFAP97, TRIM22, RSL24D1, CFAP70, DYNC2I1, GPX8, HSPB1, MEF2A, KLF13, PLSCR1, NME3, RPL9, FANK1, MRPS31, CREB5, RPL12, HLA-DPA1, CDC42EP5, PDXDC1, CAVIN1, MYCBP, PRDX1, ZMYND10, AKR1C1, COX5B, CD38, LGALS7B, MT-CO3, PSAP, MMP10, ODAD2, MIF, IGFBP3, NUP50, RPL35, TM7SF2, DNAJB4, SCNN1A, FXYD5, NHP2, SOX15, SANBR, C20orf96, CPT1A, LLGL2, PPA1, G6PD, TSTD1, DNAH11, IL32, C3, SLPI, GGA1, UBAC1, UBE2B, PHLDA1, RPL23, GCLM, S100A14, TAGLN2, RNH1, CEACAM6, SARAF, RSPH3, ABCC1, ITGA6, LRRC4, HLA-DRB1, CCDC88C, DNALI1, KRT7, POLR3K, GOLM2, MID1IP1, MRPS34, TTC3, PLPPR3, S100A13, IL20RB, SMARCA2, HSPA8, MIDN, H4C3, MT1X, CEP95, ZNF487, C21orf58, TPBG, SEC14L1, VCF2, FDFT1, SCAMP4, SETX, HIF1A, ITGB1, RPL6, CFAP251, MORN5, PTPRF, SGMS2, EIF4EBP1, TSHZ2, PHYHIP, PDLIM5, MVP, ME1, WDR49, EPAS1, LOXL4, TP53INP1, LIF, KIAA0513, SNAPC1, MORF4L1, RPS29, CPD, ACAP2, RSAD2, DKK3, GPNMB, NEDD8, GAK, FTL, AQP4, SQOR, NDUFV2, SNX3, CYB5A, HIPK1, LIPH, GOLGA2, CMSS1, RFX3, ISCU, BBX, CCT6A, HNRNPC, TRIM5, DRC9, CCDC157, H3-3A, DYNLT4, ALMS1, ANKRD13D, RHOB, CTSS, ORAI2, RAB10, DNAAF1, DAZAP2, SH3BGRL3, HEY1, KRT14, UTRN, ISCA2, LRP10, PKD1, CFAP54, EGR1, PA2G4, PRMT1, GLIS3, EIF1, ERICH3, WDR90, RPL37A, WDR54, LRRC8A, ARHGAP18, PPIA, PLXNB2, EMP2, JUND, TMEM54, DNAH9, IQUB, PRDX3, DNAH7, CCND1, IGFBP6, ZC3HAV1, TMEM208, EPHX1, RPS2, RASEF, IQSEC1, PABPC1, RPLP0, MAP9, EFCAB12, ELF3, TMOD3, NEK5, UBB, BBS4, FARP1, DSC3, NDUFS6, RPS6, STRBP, RABGGTB, BPIFA1, ADH7, SAMD9L, MAZ, HSPA4, KDSR, CASZ1, OPTN, NDUFAF3, VWA3A, HAS3, IFIH1, B9D1, GABRP, FAM229B, SULT2B1, KIF5B, NAA20, UBE2H, NDUFB7, TEAD1, MRPL40, TPI1, ARG2, PLEC, EIF4B, JPT1, ETHE1, PRR29, VWA3B, IRF6, COA3, UNC93B1, RPL22, JUP, TUBB6, C6orf132, SOX9, CCNDBP1, RPL14, CHST9, RHBDD2, CFAP210, RAPH1, CAT, FOXO1, P4HA2, CCDC187, MPZL3, SNTN, TSPAN13, MSI2, ATP2A2, KDELR1, CFAP43, NPM1, EIF2AK2, GOLM1, GPBP1, FAT1, TACSTD2, CRABP2, GLTP, MTUS1, IFT80, BAIAP2, ASAH1, SLC20A1, GLIPR2, ZFP36, GRINA, RNF114, LMNA, PDE4DIP, PDCD5, UBE2L6, PLIN5, UBA52, ROMO1, RPS27A, POC1B, NFE2L1, SHROOM3, MYO5C, SSBP4, RPL23A, WSB1, SLC12A2, B4GALT4, PPP1R14C, WDR45B, SMAP2, CFAP263, TSPAN1, EIF5A, DPM3, CPM, FTO, SQSTM1, TOB1, FUT2, PGM2L1, RPS20, CIMAP1B, THBS1, CLDN1, PPM1K, PDPK1, CC2D2A, DNAI1, MT-ND5, RASD1, DNAJB6, CCDC30, STYXL1, RHOU, PPIB, DIXDC1, GOLGB1, KPNB1, DENND2C, CD9, RPSA, ENOSF1, LAMTOR2, SACK1H, TOGARAM2, LAD1, NAPA, PFDN2, ARFGEF3, RPS27, CXCL8, NR1D1, CBX5, SIPA1L2, RFX2, RPS4X, TSPAN19, CALM2, EPCAM, TUBA1B, MAFF, FAM162A, C1R, MRPL20, RP1, MAP3K19, GJA1, GLRX, GOLGA3, ZNF680, NUCLEOLIN, COPRS, KMT5C, TMSB4X, NGFR, SAP18, P4HTM, GNE, OCIAD2, TALDO1, SFXN3, LMLN, PTPN12, C1S, MTHFD2, TSPO, PSME1, ACAT1, RAB11A, RSBN1L, TBX3, SERBP1, IRX5, OSBPL6, CFAP100, EREG, VDAC2, SERPING1, RPS12, CCDC88B, RAET1G, RAB11FIP1, S100A8, MT2A, SERPINB3, CFAP73, FBL, CFAP46, MRPL33, RAC1, STK33, RPS8, CAPSL, FOXO3, SDC1, CLDND1, RPL38, MT1E, C9orf72, C6orf118, UQCRH, BASP1, CTSH, BNIP3, PTPN14, BCO2, PLIN3, SETD5, UGCG, PLAAT4, SET, RPL27A, RPS18, ZNHIT6, SPINT1, DRC8, TNFAIP8, B4GALT5, SCP2, MGST3, FAM174A, TMEM165, MGMT, ST3GAL1, USP18, VMP1, ABCA5, RPL36A, METTL26, TNFSF9, SLC6A14, CTXN1, DSG3, ATP5F1E, HLA-E, ABCC3, UCP2, GRIN3B, S100P, TINAGL1, APOL6, TENT4B, SERINC2, HBEGF, NAA38, LYZ, RPS13, SLC4A4, RPS23, EZR, CENPW, PNKP, CHCHD10, ZNF106, CXCL6, UFC1, SLAIN2, ANKUB1, TPT1, BST2, PRNP, SPEF1, GLUL, GNAS, NR2F2, TNFRSF12A, RPS25, VSTM2L, ZMAT3, ANP32E, HYDIN, RPL27, SOD1, TEX9, MAT2A, HDLBP, CRYAB, MAPRE3, CXXC5, CCDC40, IRF1, KLF5, H1-10, PAICS, MT-ATP6, RB1CC1, TOP1, MMP24OS, CFAP65, ARL4C, PEBP1, HLA-A, S100A6, SPAG17, RNF181, PTPA, GFPT1, ZKSCAN1, EFNB1, CMTM6, MUC4, OMG, PPP1R15B, TMPRSS4, RNF19B, RPL18A, LGALS3, PLAC8, PROM1, PLRG1, CCDC39, CCDC170, MSN, CCDC74B, RPS15, KTN1, SERPINB6, PARP14, NARF, BCAS1, ABHD11, TUBA4B, RHOV, CD63, KIF27, PWWP2B, PLEKHB1, PSENEN, TMEM219, TUBA1C, SMIM22, AQP3, ANKRD36C, DNAH2, DALRD3, SORBS2, GK, ATF4, FXYD3, REL, NSMAF, CCDC85B, FSCN1, HSPA5, IFT22, DNAI3, DIAPH2, HMGB3, ARPC3, MTURN, MICAL2, ZNF165, HSPD1, TSNAXIP1, DDB1, VPS13C, DNAH10, SERPINB5, CHD2, DSTN, OASL, TNFAIP2, CD55, DSP, CAPN2, ATP9A, MLPH, RHPN1, MTSS2, NEK10, ARTN, TGM2, IGFBP7, LYPD3, ANKZF1, SNU13, EEIG1, KIF3B, KIFAP3, RXRA, CLEC7A, CEP350, FNDC3B, PDLIM1, RPL13, PLEKHG7, ATP6V0B, CSTPP1, IGBP1, CALM1, SPATA18, CLU, GMDS, LMO7, TTBK2, CAMSAP2, IKZF2, ZNF264, SLC7A2, HEBP2, NDUFB10, RPS16, KRT17, TCTN1, STOML3, KRT5, CEP83, INPP1, ARMC2, ZC2HC1A, DNPH1, PPP2R2A, ELK3, HSP90AA1, ADRB1, DNAH3, OSBPL1A, ANKRD13A, RC3H1, OAS3, HMGA1, ANXA3, CYP24A1, TSPAN8, SESN3, GRN, CD46, EFHB, NDRG1, CD164, ALKBH5, TTC21A, CD68, SSB, ENAH, DEGS2, CYB561, UPP1, CFAP53, TRPV4, NEURL3, TP53BP1, SAMD9, JUNB, NCF1, RPS5, GFER, NUAK1, SIX1, CDKN1A, MDH1, SUMO1, ULK4, CCND2, EEF1B2, ARHGAP32, ZNHIT1, CKAP4, NFIA, PPP1CB, SMPD2, SLC7A11, TPD52L1, APP, GCC2, ALCAM, PIK3R3, RARRES1, LGALS9, PSMB8, RPS24, PTMS, SPINT2, GADD45GIP1, NAP1L1, KRT19, ATXN2, CIMIP2B, HMGCS1, PHLDA3, ALDH3B1, FAM107B, HIBADH, CEMIP, CHST6, DUSP6, MUC20, ARL3, CFAP45, LMO2, CFAP298, LAMB3, EIF3G, TP53INP2, SP100, CATSPERD, INHBB, RPS26, FMNL2, RPS4Y1, BBOF1, ATP2B1, LRRFIP1, PHTF1, NMI, SPAG16, BNIP2, HOMER3, CXCL14, MNS1, DRC12, EIF2S2, YAP1, NCF2, TMEM92, WNK1, PER2, F11R, NPEPPS, C1QBP, ENO1, SPATA13, PAPSS1, SNRNP25, KDM2A, RPS3A, CFAP299, MAP1LC3A, CSNK2A2, DNAJA1, FAU, TECR, CFAP157, UBN2, KHDC4, SLC4A7, DYNLRB2, TM4SF1, LZTFL1, NRG1, HECTD1, PSME2, PSIP1, TKT, VEGFA, LSM4, KPNA3, RPL4, FAM184A, STXBP6, RALGAPA2, UQCRC1, CFAP36, TNRC6B, MAP1B, MPHOSPH6, AKR1C2, TNFSF13B, RPL15, RORA, DUSP7, APLP2, CSPP1, MGST1, IK, DRC10, SPAG6, PPP2CB, RPL19, CBX4, TMEM40, DYNLT5, ALDH3A1, ALDH1A3, RALGDS, RPL37, SPG7, CPLANE1, MAP3K13, ODAD4, MKRN1, SPDEF, VPS35, MSRB1, CCDC146, SRP14, ISG20, GCNT1, ASNS, SPRR1B, GBP4, IFI16, SP110, CASP4, IRF2BP2, SERPINE1, DNMT1, MARCKS, CFAP74, CCT2, TRIB2, CNDP2, HMGN2, IFIT3, SNRPD1, ST6GALNAC1, CD24, TMEM59, ATP6V0D1, MYH9, CDHR3, SEC31A, OSCP1, ENKUR, DNAJB1, RPL10, SPATA17, EID1, DDX21, RRBP1, CCDC190, TLE5, LARS1, PYCARD, ATF3, SLC28A3, MICALL1, CST3, CHI3L1, NDUFC1, SAA1, SUDS3, TRAK1, DENND2B, SRGAP3, ZBBX, MEAF6, PLP2, STK38L, NKTR, NHERF1, AKR1A1, UACA, IL18, RRAGA, FLNA, SCGB1A1, TEKT1, IFI44, CDYL, CIB1, STMND1, DNTTIP2, MUC13, DUSP4, PRSS22, PITX1, SPEF2, WEE1, SLC2A4RG, PPP1R13L, S100A9, AP2S1, RBCK1, GPAT3, UBC, RSPH4A, GPRC5A, CDC14A, ZG16B, MYC, ASPH, RYR1, FBXO34, GDF15, SPPL2B, DNAJB9, SSH1, RPS17, GBP2, IFTAP, CYB561A3, LRRC23, CXCL3, DDX60, KLK10, EEF2, ABCC5, KRT10, ARPC2, ODC1, SLC16A7, PSCA, NELFE, SLC25A4, PPP1R42, DNAI2, SPTBN1, AVPI1, UQCR10, CLSTN1, MUC16, BBS5, IPO7, TMEM106B, CCDC34, COL21A1, RPL10A, CCNO, ENSA, CFAP69, NUPR1, CTSD, NRP2, HLA-DMB, LYN, CFDP1, TYMP, ITM2B, PHF20L1, PRDX5, MT-ND3, C11orf97, SPAG8, DEK, SOAT1, BAG3, LNPEP, SPATA6, SPTSSB, TAPBP, EEF1D, TMSB10, GTF2A2, EIF2S3, ZNF273, DYNLT1, CRACDL, CAPG, RABL2A, ZNF750, MRPL18, COG7, SELENBP1, TDP2, PCSK1N, IL1A, FZD6, JAG1, SRP9, RUVBL1, RPL8, RPS7, CCL20, LIMK2, TMEM123, MLEC, IRF7, ADD3, TTC9, CDKN2A, HILPDA, COX14, MRPL23, PAPOLA, RGCC, SSU72, TCEA2, ST14, CIAO2B, EPB41L4B, DAPP1, NME5, CMIP, DNAH12, HNRNPD, TAX1BP1, S100A10, NBR1, UQCR11, DDIT3, KIF19, S100A2, CLDN4, EIF3M, IGF2BP2, PHGDH, FYB1, RPS11, ATP6V1D, BANF1, LGALS7, PIR, CITED4, AREG, MYH14, NFX1, SERINC5, EIF3D, SUN1, CCP110, SPMIP6, MINDY2, SDHC, IQCB1, MLF1, PACRG, AGPAT2, RPS10, CHMP2A, ADH1C, KDM5B, ATP5IF1, CAMK1D, RAB25, CD74, RIC3, F3, PCK2, CRIP2, HSPA1A, LRTOMT, ATP5MG, RCN1, METTL27, C12orf75, GNG12, COX7B, HMGB2, CTNND1, PDXK, MGST2, HSD17B2, CLDN10, ST13, NCK2, PLAAT3, ITGA2, ATP1B1, HMGN3, SPATA6L, APOO, NBEA, CEACAM1, TMEM63A, PTGES3, TMEM107, MTIF3, APOL1, RPL41, ARPC5L, TOMM20, PPM1H, MPZL2, NEBL, UBL5, TSC2, STK36, SLC35A3, KLF2, ARL8B, LCA5, PTGS2, DYNLT2B, CATIP, DKC1, NUDT4, EXPH5, SERPINB1, CIBAR2, PRKD2, PTOV1, ERRFI1, HSP90B1, COX6A1, NUCKS1, YWHAZ, ADIRF, IMPDH2, OSBPL8, UBAP2, CLMB, SERPINB4, SCAND1, FAM216B, MTMR12, RPLP1, IFI44L, RAB36, PNISR, CD164L2, MYL12A, MAOA, DNAAF3, CLIC1, MET, VAMP8, DHRS7, ADGB, ZNF428, CXCL11, TUBB, MFSD6, DDX3Y, SLC25A5, MRPL57, NFKBIA, IDI1, MRPS15, IQCE, SCARB2, FST, KLK11, MYL9, EIF3H, FRMD6, GTF2F1, ARL4D, RIMS1, OAS1, ABCA13, NT5C3A, ZYX, RPL34, RABL2B, MS4A8, BHLHE40, ZBTB20, H1-2, COX4I1, STOX1, CLIC6, TEKT2, OCEL1, SPRR3, GAPVD1, SNX6, KRT6A, NHERF2, ELF1, CHD4, CCT4, ITGA3, ATP1B3, NDUFA3, SKP1, POLD3, RDH10, SPCS1, ADGRF1, INSIG1, FA2H, DSG2, CSNK1E, GAPDH, ROPN1L, DCLRE1C, CST6, LRG1, CLK1, PLAUR, DLEC1, KRAS, SF3B2, STARD10, RNF130, TIMP1, SLC34A2, ENKD1, ITPRIP, PLIN2, TRIM14, SELENOW, EIF3A, SRD5A3, TRIM2, CDHR4, DCAF5, BCL2L1, DDAH1, TIMP3, KCNK1, SYTL2, HSH2D, EVI5, SOWAHC, PRKAR1A, B3GNT7, DPY30, GPR162, MLXIP, ZFP36L1, CTSC, S100A16, SQLE, LXN, POR, PI3, LYPD2, CARS1, DAD1, IRF9, ADM, RBBP8, PLCE1, SMIM19, CALD1, MX2, NDUFB2, SUGT1, FOXJ1, WDR19, NUB1, PPP6R1, BCL6, CCDC191, CFAP144, TTC29, CHCHD1, TC2N, ITGB3BP, CALM3, LGALS3BP, CKB, HDHD3, IER3, UPK1B, AKAP9, EPS8L1, LRRC73, CFL1, AHNAK, AKAP14, RPL29, B2M, EMB, TBC1D7, SEC23IP, PSMA4, ZNFX1, PABPC4, FOXC1, AHNAK2, RPS9, TCF4, PLAU, ID1, STX7, CCPG1, SPATS2L, MAP3K2, HNRNPK, CLNS1A, AKR7A2, DDR1, RPL5, LIMA1, IGFBP2, PDK4, PDIA4, LRRIQ1, LCN2, NECTIN4, MT-CYB, TMEM45A, SNAPC3, LRRC71, TBCA, SNX14, ANKRD66, EFHD2, PNPLA2, PFDN5, TUSC2, MAPK15, PPME1, CFLAR, PEDS1, RNPEP, MB, ETS2, CIRSR, COXFA4L3, BCAM, CDH3, CYP3A5, IFIT5, LRBA, ELAPOR1, SPTAN1, ARID4B, RPS3, LAMP3, CARHSP1, BLOC1S1, BTF3, ABCD3, CYP1B1, FKBP9, PDLIM4, APOBEC3G, AOPEP, SCGB3A1, TFF3, DYDC2, AKR1C3, TJP3, IER2, TGIF1, EXT1, DUOX1, ADAR, KIF3A, ERMP1, CYBA, CCDC80, H2AC6, HEXIM1, DNAI7, FAM174B, SNRPD2, KLHDC7B, MDK, RPL22L1, DSE, DYNLRB1, ENDOG, NIBAN1, TSPAN6, TMT1A, RPL13A, ALDH2, DRC1, PALLD, ARPC5, NFIC, LRAT, ADAM28, TCF25, CRIP1, RPL18, MSMB, BPIFA2, PARP9, ATP2C2, CYRIB, IFT122, TUBA1A, MPC2, NR2F6, POLR1D, CYSTM1, CYP4X1, LY6E, GOLIM4, CCT5, ZFP36L2, SUGP2, MORN1, TIMM8B, RHOBTB2, CBLC, PNPT1, SMYD2, IQGAP1, ANXA11, CD109, IFT57, RPL3, TCN1, RIGI, KIAA0232, MACC1, S100A11, IDO1, BICDL2, CCDC180, KIAA0319L, NPHP1, AZIN1, YWHAH, ARFIP2, GSTA2, TMEM67, GSTP1, PSMB6, EIF1AX, EPSTI1, ARAP2, SLC44A4, UQCRQ, RABAC1, FAM177A1, LIMCH1, CLTC, IDH2, IFT25, ID3, DHX40, TOR1B, TSGA10, BBLN, SRSF4, EIF3L, DNAL1, UGP2, TXNRD1, TAP1, DNAH6, SELENOP, MTF1, NEK11, SLC9D1, RCAN3, LIAT1, MT-ND1, PFN2, ANKRD37, CRACR2B, NFE2L2, CFAP221, DTX3L, SLC35E1, MUC1, HACD4, FBLN1, ELOVL5, RPL26, LRWD1, LRP11, XPNPEP3, EFCAB10, SLC25A6, ACTB, HERC6, PKIG, CXCL17, CFAP126, PML, SIX4, H2AJ, DNAJC3, RIBC1, CRAT, BSG, SLCO4A1, PTMA, PTBP1, PPID, DEDD2, RBM47, AZI2, JTB, SSR3, IL33, ASS1, GSTO1, MANF, SLC38A6, CFAP44, ANP32B, FABP5, FAT2, SHC1, SERP1, MMP13, SOD2, SYNGAP1, DZIP3, DDAH2, FGGY, MOK, ARHGAP39, RND3, CFAP276, CSTB, BZW1, C19orf33, TPM2, SSR2, GMPR, APIP, ARID5B, ZNHIT2, KLHL5, CEBPZ, RPL21, SAA2, IER5L, MGAT4B, PLK2, XRN1, FBXW9, METRN, PGD, CHORDC1, NAMPT, TMEM213, RPL7, CLCA4, OGFR, SPIRE1, DNAJB2, AHI1, MAST4, DDX42, FANCE, PLEKHA4, IFT74, IFI27, PCM1, ZDHHC1, CTSB, SHFL, ISG15, MUC21, FAM47E, NFIB, SLK, INTU, ACTN4, LPCAT4, KIF13B, RRAS, MRNIP, GPATCH2, TMEM50B, RPL11, TUBGCP2, KYNU, HSPBP1, FAM3D, PRSS23, TRIB3, SACK1F, CX3CL1, AHCYL1, ATP5MF, LMO4, CES1, RUNDC1, HSBP1, PRR13, TRANK1, RERE, DRC4, IFT56, B3GNT5, CSNK1G2, SH3BGRL, SLC11A2, ECRG4, NAB2, VEZF1, CLDN3, LRRC46, MAPK10, CASP1, SF3B6, MCL1, GBP3, LRRC34, RHOBTB3, ANKRD54, XPOT, DRC2, CYP4B1, KRT16, DGKH, CFTR, RPA3, IRS1, CNKSR1, FTH1, CCDC17, MSMO1, MT-ND4L, CNBP, SNRPG, TRIM56, ACADM, TGM1, FADS1, RPL30, BBS2, C6orf62, AKNA, SYTL3, MTCH1, CNTRL, NDUFS3, HS3ST1, DMKN, NAP1L4, IDH1, RAB5IF, BAG5, SRSF5, CREB3, HLA-C, TRPC6, YBX3, AGR2, CCDC186, KCTD12, SOX2, TCIM, FOXA1, ANK3, ABLIM1, FRMPD2, ETV7, SAMHD1, FOXN3, TMEM14B, HK1, ODF2L, ANKRD42, CEBPD, DYNC2I2, RPL39, CCN2, CFAP77, AGO2, MRPS21, LDHB, L3MBTL1, SMAD3, DYNC2H1, INSR, GCHFR, DUSP1, CCDC160, CRTAP, DBI, JPT2, EIF3K, EIF3E, TMEM184A, ENDOD1, RPGR, TAF1D, NDUFA2, KIF21A, FAM120A, MBTPS1, FAM114A1, SAXO2, XAF1, SEM1, PTGR1, IQCK, TMBIM1, TTLL5, TMEM45B, RAB32, RSPH9, IRF3, HOATZ, MYEF2, CP, CRY2, SDCBP2, GCNT2, GSTK1, ATP12A, CFAP90, PPIL6, SYNE1, PCSK5, IFT43, IL20, FIS1, STAT2, DNAH5, NQO1, COX7A2, RACK1, DRC3, ZNF587, LTF, UBXN11, ADGRG1, BMP2, SLC39A6, USP8, ERGIC3, PLEKHA5, ANKRD65, PTP4A2, CXCL1, TFRC, SLFN11, HNMT, HNRNPU, DNAI4, CCDC181, LAMA3, CACYBP, HLA-DRA, CEP126, TIPE1, PLEKHS1, REPIN1, RPL28, SLC31A1, RPS27L, RSL1D1, AP1G1, DPCD, APOBEC3A, MDH1B, RBX1, KRT23, WARS1, DEFB1, WDR38, WRAP53, KRT15, TP63, MUC5B, EIF4A2, MYO6, SECISBP2L, CFAP91, BPIFB1, CA12, NSD3, TLR2, ZNF791, MRPL14, MIEN1, ERBB3, PRSS12, NUDC, RARRES2, DHRS9, UBXN10, CNIH1, MAP1A, CYB5R1, TMEM232, ZSCAN18, NDUFB3, RPL35A, SLC27A2, LRRC75A, VSIG2, MUC15, PHF11, TXNIP, GPX2, FAM221A, CD81, SPTY2D1, IFT172, CARD19, ITGB4, PPP1R7, SFN, ZBTB4, HERPUD1, GAN, PSMG3, PNKD, RUVBL2, IKBKB, EXOC4, LAMC2, HIBCH, PGAP1, RPL31, TMEM125, DOC2A, COL17A1, ZNF664, AKIRIN2, PSME4, TMC5, TMEM231, PTHLH, RPL24, DTHD1, PARP12, AK9, UGDH, GTF2I, C5orf15, EHF, TPPP3, SLC25A37, RBM14, ST6GAL1, IFI6, DDX60L, ARF4, HERC5, IFITM3, KLHL6, CALR, SLC15A3, HSPE1, CFAP47, PIERCE1, STIP1, SPA17, IRF2, VMO1, IFT46, FOXQ1, PRR15, SOX4, COX6C, PGPEP1, GABARAPL1, TCP11L2, PHLDA2, TMC4, SLC38A2, TRIM38, ABHD2, ARL6IP5, SDC4, RABL6, NOTCH3, IGFBP5, PUM1, KIF9, GET1, EVA1C, DUOX2, ALOX15, MBP, NHSL3, IFIT2, SDF2L1, SAT1, CDC42, CFAP184, PLS1, KLF3, UBL3, GNPDA1, ODAD1, SH3D19, RPS28, TMBIM6, SMCHD1, IGF1R, RICTOR, ZBTB18, PTEN, FGFBP1, POLR2I, HSP90AB1, KATNIP, BEX2, IFT27, MED25, PLAAT2, DNAAF4, EGFR, DDIT4, CLMN, SLC16A3, COPB2, VRK3, VILL, CXCL10, VAPA, INTS3, MT-ND2, ACKR3, ZNF440, EIF6, TUBB4B, CEBPB, PNRC1, IFT88, DCDC1, BMAL2, LPIN1, COPA, LTBP4, ARMC3, NOB1, IFT81, NOP53, ADGRV1, APOL2, CENPM, SLC7A1, TPM4, DENND6B, LAP3, PTBP3, PLCD3, H2AZ2, BAZ2B, SYAP1, AMIGO2, SPATA33, CETN2, ACYP1, CLDN7, SERPINE2, MARCKSL1, CMPK2, SESN2, DBN1, CIMAP3, UFM1, ARF6, FOSL1, IFT54, HAGH, HEBP1, SDR16C5, HLA-B, ST8SIA4, CCDC33, HAGHL, ICMT, SLITRK6, IFITM1, PJA2, STING1, SREBF1, CD59, MORF4L2, TUSC3, HSPA1B, LDLR, COX17, HSD17B7, CCT3, DDX17, TTLL10, GSN, FAM227A, DHCR24, ANXA2, SLC38A1, CAPS, RPS19, RRM2B, SLC2A1, CES4A, MORN3, TSPAN3, ADAM17, CCDC28A, TNFSF10, SUCO, YWHAB, SLC25A28, ERN2, YWHAE, CMPK1, MPDZ, MAP1LC3B, MXD1, LDHA, OCLN, RHEB, NWD1, PERP, JHY, CAST, PHLDB2, CIRBP, SLC5A3, CORO2A, MORN2, LENG8, CYP4F3, TIMM10B, CHL1, CSTA, CCDC69, GON7, TOGARAM1, IFT38, CTSL, CMYA5, CEACAM5, FOXP1, CLINT1, RPS15A, DNAJB13, BAG1, MYL6, CCNB1IP1, EHD4, IFT140, TPGS2, SERF2, DHX32, LRRC10B, CCDC107, NICOL1, ARHGEF28, MYO5B, ALDH1A1, SAR1B, SPG11, CFAP57, CCDC74A, CIPC, EEF1A1, MMP14, DUSP18, MPC1, ANXA1, SPACA9, LARP6, NDUFA1, CCDC78, GSTA1, SLC7A5, ELOB, SRSF7, PHIP, RPL36, HNRNPA1, GABARAPL2, HSPA4L, MFSD1, MICOS13, LASP1, CDCP1, AURKAIP1, PIGR, NACA, TSC22D1, IRX3, POLD2, SCPEP1, HNRNPH3, CIMIP1, AQP5, LDLRAD1, CFAP95, TRNAU1AP, CAV2, MRPL41, TMF1, IFITM2, GNAQ, CLIP1, GPX4, RPS14, CLXN, NANS, XBP1, ACTN1, GSDME, HSPA13, NCOA7, CDS1, IFI35, IDS, ENPP5, RSPH1, CELF1, SACK1A, STAM, HELZ2, STN1, HNRNPDL, CDK4, CLTA, EFHC2, SLC25A29, PLEKHG3, TMEM190, NRIP1, CCNA1, TEX26, IL1RN, BCLAF1, TMEM154, RPLP2, NECTIN1, SKIC8, MX1, HIVEP1, SPP1, CAPS2, SPAG1, RPL7A, GCLC, AK7, TSLP, DNAAF11, ENPP4, COX6B1, HSPH1, MICOS10, MED21, PFN1, RBPJ, PPP1R15A, AKR1B10, AHCY, HES4, OSBP, MAML2, PAIP2, RIIAD1, CAPN8, HDGF, UNC5B, SYNE2, G3BP1, CDV3, CFAP300, SMIM14, MPST, CPEB4, SERPINF1, MAT2B, NUCB2, TCP1, FAM161A, COXFA4, MYO1E, GTF2E2, MT-CO1, RESF1, FBXO32, RPS21, WFDC2, RHPN2, DGLUCY, GTF2H5, PLPP2, EIF2AK1, CEP170, WNT7B, RAD9A, CHMP5, PLTP, NME7, RGS22, C22orf15, HSPA9, SCCPDH, RHOA, PRKAR2A, H2AZ1, APPL2, NDUFB1, RABGAP1L, CFAP52, MRPS6, DYNLL1, S100A4, MAPK3, ATP6V0A4, RRAD, AGR3, RPL32, STOM, NET1, SREK1, SLFN13, CGN, PRDX6, FKBP4, CDK2AP1, SCD, CD44, MESP1, GFM2, FAM81B, DYNC2LI1, NIFK, OAS2, FXR1, DUSP5, SIGIRR, SELENOM, PSMB9, TRIM29, FOSL2, GADD45A, PKN1, FHAD1, CXCL2, RTP4, SYNGR1, C11orf16, A4GALT, CREG1, PLCG2, GBP1, GNA11, DST, GJB2, ECT2L, CABCOCO1, TRMT112, TCEA1, LAYN, ARLN, COQ4, MROH1, KRT18, EPS8, ACTG1, RBP1, STAT1, AHSA1, IFIT1, RIPOR2, SRI, SERPINA1, GLI3, POLR2L, CAPN13, SLFN5, KPNA6, EMP1, LIMS1
Column: ppat.1009292.s005.xlsx-48hpi_remdesivir-ids; ppat.1009292.s005.xlsx-48hpi_remdesivir-gene

Paper: PMC7872261 (part 3 of 3)
